Paper: PMC11161731
Source: Rummagene, which extracts columns of genes from supplementary tables. Genes are given as human symbols even where the study used another organism, and not in the table's order.

Column: MOL2-18-1608-s001.pdf-1-Protein
Genes (8): CCNE1, CDH1, CDH2, MYC, PDK3, SNAI1, TCEAL1, VIM
